Paper: PMC3614515
Gene lists read by software from the paper's tables and supplementary files (Rummagene). Names were converted to human gene symbols, whatever the organism studied; row order is not kept.

Column: pbio.1001528.s012.xls-cloned_promoter_lengths-Promoter
Caption: measurements of promoter-driven expression at 12 induction points (Figure 1C). These promoters (Figure 1B, **Table S1**)  Lengths of cloned promoters inserts. Listed for each promoter is the length of each cloned sequence, in bases upstream of the ATG.(XLS)  Click here for additional data file
Genes (9): ZNF569, ADH4, ADH1A, PIGN, ADH1C, PGM2, ENO2, CTSC, ENO1
